Paper: PMC7466963
Source: Rummagene, which extracts columns of genes from supplementary tables. Genes are given as human symbols even where the study used another organism, and not in the table's order.

Column: 3147.nxml--Pop_code
Caption: had sequence data or occurred within the 50kb windows used when summarizing divergence statistics (**Table 6**)  Patterns of differentiation in genes linked to body/bill size differentiation in birdsALX1ALX4BMP4BMPR1ACACNA1GCOL17A1COL4A5COL6A3FGF10FOXC1GSCHMGA2IGF1INHBAITPR2ITPR3NELL1RDH14SATB2SIX2TRPS1VPS13B
Genes (5): SI PLOD1 NDUFB6 LTF THPO

Column: 3147.nxml--Gene
Genes (22): ALX1 COL17A1 FGF10 BMPR1A IGF1 ALX4 VPS13B NELL1 INHBA COL4A5 TRPS1 ITPR3 SATB2 SIX2 BMP4 COL6A3 HMGA2 ITPR2 RDH14 CACNA1G GSC FOXC1
